Paper: PMC3997492
Gene lists read by software from the paper's tables and supplementary files (Rummagene). Names were converted to human gene symbols, whatever the organism studied; row order is not kept.

Column: pone.0095927.s002.docx-0-TABLE_S1_List_of_primers_and_probes_used_for_high_throughput_RT-q-PCR
Caption: **Table S1**  List of primers and probes used for high throughput RT-q-PCR. (DOCX)  Click here for additional data file
Genes (46): ACTB, ADAR, B2M, BCL2L1, BIRC3, CASP4, CCL5, CXCL10, CXCL8, GAPDH, IDO1, IFI6, IFIH1, IFIT1, IFIT2, IFITM1, IFITM2, IFNA2, IFNB1, IFNL1, IFNL2, IL12A, IL1A, IL1B, IL6, IRF1, IRF3, IRF7, ISG15, MAVS, MX1, MX2, NOXA1, OASL, PMAIP1, RIGI, RIPK1, RSAD2, SOCS1, SOCS3, STING1, TANK, TBK1, TNF, XAF1, XBP1
